Source: Rummagene, which extracts columns of genes from supplementary tables. Genes are given as human symbols even where the study used another organism, and not in the table's order.

Genes (475): ABCA12, ABCB4, ABCC8, ACOD1, ADAMDEC1, ADAMTS20, ADAMTS8, ADAMTSL3, ADGRB3, ADGRG2, ADH4, ADPRHL1, ADRA1D, AGBL2, AGTR2, AGXT, AK8, ALDOB, AMDHD1, AMH, ANKRD1, ANKRD31, ANKRD6, ANO3, ANO4, APOH, AQP4, AQP8, ARG1, ARHGAP24, ARL14EPL, ARL4C, ASB12, ASB18, ASTN1, ATF3, ATL1, ATP13A5, ATP2B2, ATP2B3, ATP6V0D2, AXDND1, B3GALT2, B3GNT4, B4GALNT2, BAIAP2L2, BATF2, BCHE, BEST1, BEX5, BFSP1, BICD1, BMP3, BNIP3, BST2, C2, CA3, CA4, CACNB2, CACNG4, CAPN6, CAPS2, CARD14, CAV3, CBLN3, CCDC13, CCDC60, CCDC81, CCKAR, CCL5, CCN2, CCN6, CCR9, CD207, CD274, CD38, CDH19, CDHR5, CDON, CDR2, CDSN, CELF5, CFAP43, CFAP58, CFAP65, CFB, CHI3L2, CHL1, CLCA1, CLCA4, CLDN17, CLEC4F, CLEC6A, CLXN, CMPK2, CNIH2, CNMD, CNNM1, CNTN2, COL26A1, COL6A6, COL8A1, CP, CPLX2, CRISPLD1, CRLF1, CRNN, CRYBB1, CSF3R, CSMD2, CSN3, CTNNA2, CTNNAL1, CXCL10, CXCL11, CXCL8, CXCL9, CXCR1, CXCR2, DIO3, DLK1, DLL3, DLX3, DMGDH, DMRTA1, DNAI3, DNAI4, DPF1, DPP10, DSG1, DUSP10, DUSP5, DYNC1I1, EAF2, EARS2, ECT2L, EFNB3, ELAPOR1, ELL3, ELN, ENTREP1, EPSTI1, ERICH3, F2, FAIM, FAM163A, FAM184B, FAM25A, FBXO36, FCAR, FCGBP, FCRL1, FGF16, FGG, FHAD1, FKBP6, FMO2, FNDC1, FOXN1, FOXO6, FRAS1, FRMPD4, FRRS1L, FZD9, GABRB2, GALNT15, GALNT5, GALNT8, GAS2L2, GBP5, GCSAM, GDF10, GHRH, GIPC2, GJC2, GLTPD2, GMNC, GPR137C, GPR75, GPRASP3, GPX3, GRIA1, GRID2IP, GRIN3B, GSG1, GUCA2A, GZMK, HAND1, HAS1, HCRTR1, HERC6, HHLA2, HKDC1, HMGCLL1, HNF1A, HOXA3, HOXB4, HOXC13, HOXD10, HPCAL4, HSD17B14, HTR2A, HTR5A, IDO1, IFI16, IFI44, IFI44L, IFI6, IFIH1, IFIT2, IFITM10, IGFN1, IL17A, IL17F, IL17REL, IL18RAP, IL1B, IL22RA1, IL6, IRF7, ISG15, ISG20, ISLR2, JCHAIN, KANK4, KCNA4, KCNA5, KCNB2, KCND3, KCNMB4, KCNN2, KDM8, KERA, KLHL40, KLK6, KLRF1, KLRG2, KRT20, KRT4, KRT82, KRTDAP, KSR2, LACTBL1, LANCL3, LCA5, LEPR, LGALS2, LRRC4B, LRRC4C, LRRC66, LRRN1, LRRTM3, LUZP2, LY6D, LY6G5B, LY6H, LYPD8, MAMDC2, MAP1LC3C, MARCO, MEIOB, MFAP5, MME, MMP9, MUC13, MUC15, MUC4, MUSK, MX1, MX2, MYH7, MYL2, MYOM3, MYOZ3, MYPN, MYRF, MZB1, NAALAD2, NANOS3, NCAM1, NECTIN3, NEK10, NETO2, NFASC, NFE2, NGB, NOS1, NPAS3, NPAS4, NPB, NR4A1, NR4A2, NR4A3, NRAP, NRK, OAS2, OLR1, OOEP, OSM, PANX2, PAPPA2, PARP14, PCDH10, PCLO, PCNX2, PDE5A, PDZRN4, PGK2, PHYHIPL, PI3, PIANP, PIGR, PLA2G4D, PLA2G5, PLAC8, PLCL1, PLEKHS1, PLPPR5, PNLIPRP3, PNMA8B, POU4F1, PPP1R3A, PPP2R2B, PRKG2, PRND, PROC, PRSS2, PRSS38, PRTG, PSORS1C2, PTPRO, PTX3, RAB3C, RBP7, RDH12, REG4, RELL2, RGS2, RGS22, RIGI, RNASE12, RSAD2, RTL1, RTP4, RXFP3, S100A9, SBSN, SCG2, SCML2, SCN4A, SCNN1D, SDS, SDSL, SELL, SEMA3E, SEZ6L, SGCZ, SGK2, SH2D5, SHC3, SHROOM1, SLC11A1, SLC13A4, SLC13A5, SLC18A3, SLC22A8, SLC25A53, SLC26A7, SLC30A10, SLC38A3, SLC38A4, SLC39A12, SLC51B, SLC5A8, SLC6A7, SLC7A8, SLC9A5, SLC9B2, SLCO4A1, SLITRK3, SLITRK6, SMCO3, SMPD3, SMURF2, SNTG2, SORCS1, SORCS2, SPDYA, SPINK4, SPTB, SRPX2, ST6GAL2, ST6GALNAC3, ST6GALNAC5, STAR, STK32A, STOML3, STRA6, SUCNR1, SUSD5, SV2C, SYCP2L, SYNE1, SYT13, TAAR1, TAC1, TACR1, TACR2, TAFA1, TAFA4, TBX18, TCF23, TCHHL1, TCP11X2, TEX12, TEX15, TFF2, TFF3, TFPI, TGM6, TGM7, THBS1, TLDC2, TM4SF5, TMC5, TMEM130, TMEM179, TMEM200A, TMEM212, TMEM220, TMEM26, TNFRSF11B, TNFSF13B, TNNI1, TOGARAM2, TOX3, TPPP3, TRAM1L1, TREM1, TREML2, TRHDE, TRMT9B, TRPC5, TRPC6, TSPAN2, TSPEAR, UBA7, UGGT2, UGT8, UNC13C, USP18, VGF, VIP, VSIG8, WASF1, WDR17, WFDC5, WFIKKN2, WNT16, WNT2, WNT3, WNT9B, XAF1, ZBP1, ZBTB16, ZC2HC1B, ZFHX4, ZFP1, ZFP37, ZFP42, ZKSCAN2, ZNF214, ZNF385C, ZSCAN12, ZSCAN23
Column: Data_Sheet_2.xlsx-SA-VS-S-Unnamed_8
Caption: IFN-γ content but negatively correlated with the IL-1β and TNF-α contents (Figure 6F and **Supplementary File 3: Table S1**)  The details of the differentially expressed genes and the count of each compared differentially expressed genes of different group (SA vs. S, SA vs. A, SA vs. CON, S vs. A, S vs. CON, and A vs. CON)  Click here for additional data file

Genes (592): AADACL3, ABCA13, ABCB11, ABCB9, ABCD2, ABCG4, ABL1, ABRACL, ACER1, ACOD1, ACSM1, ACSM3, ACSM5, ACSS3, ACTC1, ACTL6B, ACVR1C, ADAM12, ADAMTS16, ADAMTS17, ADAMTS18, ADAMTS5, ADAMTS8, ADAMTSL3, ADGRE1, ADGRF3, ADGRG2, ADGRG5, ADM5, ADPRHL1, ADRA2A, AFAP1, AFF3, AGR2, AGR3, AGXT, AIPL1, AK8, AKAP6, AMH, ANGPTL5, ANGPTL6, ANKRD31, ANKRD33B, ANKRD37, ANOS1, AREG, ARID5A, ARL11, ARL14EPL, ARL4C, ARX, ASB14, ASB18, ASGR1, ASPG, ASXL3, ATF3, ATL1, ATP12A, ATP6V0A4, ATP6V0D2, B3GNT4, B4GALNT4, BATF2, BBOX1, BCAN, BCAT1, BCL2L10, BCL9, BDKRB1, BDNF, BEX5, BFSP1, BHLHA15, BICD1, BRINP1, BST2, C1QL3, C5, CA3, CACNA1E, CACNA1I, CACNA2D1, CACNG7, CALHM6, CAPN6, CARMIL2, CATSPERB, CBLN4, CCDC13, CCDC136, CCDC60, CCDC81, CCL5, CCN6, CCNA1, CCR9, CD274, CD38, CD3D, CD3G, CD5, CD69, CD7, CD79A, CD79B, CDC42EP2, CDH10, CDHR5, CDK14, CDK8, CDR2, CELF3, CELSR3, CFAP52, CFAP61, CFAP99, CHAC1, CHI3L2, CHRM2, CHRM3, CHRNA9, CHRNB4, CILP, CLDN17, CLDN19, CLEC4F, CLEC6A, CLNK, CMPK2, CNIH2, CNNM1, CNR2, CNTN1, CNTN2, CNTN3, COL11A1, COL13A1, COL28A1, COL2A1, COL4A4, COL6A6, COL9A1, CPT1B, CPZ, CR2, CRACD, CRLF1, CRNN, CSF3R, CSMD2, CSRP3, CST7, CTNNA2, CTXN3, CXCL10, CXCL11, CXCL8, CXCL9, CXCR3, CXXC4, DAB1, DBX2, DHX58, DIO3, DLL3, DLX3, DMD, DMGDH, DNAI3, DNAJC22, DNASE1L2, DOCK3, DPP10, DSG1, DUSP10, DUSP3, DUSP5, DYNC1I1, ECEL1, EIF2AK2, ELAVL3, ELFN2, EPSTI1, EPYC, ESR1, EXO1, F9, FADS2, FAIM, FAM131C, FAM177B, FAM181A, FAM184B, FAM25A, FAM81A, FANK1, FAT3, FCER1G, FCMR, FER1L6, FGF13, FGFR4, FHL1, FLNC, FMO2, FMO3, FOSB, FOXG1, FRAS1, FREM2, FRMPD4, FSCN2, FUT2, G0S2, GAL, GALNT13, GALNT15, GALNT5, GALNT8, GAPDHS, GARIN1A, GAS2L2, GDF10, GDF15, GDF9, GIMAP7, GJB6, GJC3, GLIS3, GMPR, GNA14, GPR132, GPR15, GPR75, GPRASP3, GPT, GPX3, GRB7, GRIA2, GRID2, GRIN3B, GTSF1, GUCA1A, GUCY2D, GZMK, HAND1, HAS1, HCN4, HCRTR1, HERC6, HKDC1, HMGA1, HOMER1, HOXA3, HOXB4, HOXC13, HPCAL4, HPSE2, HS3ST2, HSD17B14, HSH2D, HSPA6, HTR1B, HTR2A, HTR5A, ICOS, IDO1, IFI16, IFI44, IFI44L, IFI6, IFIH1, IFITM10, IFITM5, IFRD1, IGFBP1, IGSF11, IL18R1, IL18RAP, IL19, IL1B, IL22RA1, IL23R, IL32, IL33R, IL7R, IRF7, IRF9, ISG15, ISG20, ISYNA1, JCHAIN, JPH2, KBTBD12, KCNA6, KCNB2, KCND3, KCNIP2, KCNJ15, KCNMA1, KCNQ3, KERA, KIRREL2, KLHL11, KLHL40, KLK7, KLRF1, KLRF2, KNG1, KRT20, KRT82, KRTDAP, LAMC1, LDLRAD4, LHFPL5, LIN28A, LIPK, LMNTD2, LMOD2, LMX1A, LOXHD1, LPP, LRRC66, LRRC72, LRRN1, LVRN, LY6E, MAB21L3, MAGI2, MAP1B, MAP9, MAPK4, MARCO, MEFV, MEIOB, MFAP5, MFSD2A, MGLL, MICAL2, MMP12, MMP9, MN1, MOV10L1, MPP2, MUSK, MX1, MX2, MYL2, MYOCD, MYPN, MYRF, MZB1, NAALAD2, NALF1, NANOS3, NAP1L5, NEK10, NEURL3, NEXN, NFATC2, NIPAL4, NOS1, NOTUM, NOX4, NPAS1, NPAS3, NPAS4, NPTX2, NR4A3, NRK, NTF4, NTNG1, NTS, NUGGC, OAS2, OASL, OMD, ORM1, OSM, OTOR, P2RY14, PABPC1L, PANX2, PARP10, PARP14, PARP9, PCDH10, PCNX2, PCOLCE2, PCSK2, PDE10A, PDE11A, PDE5A, PDE6C, PDZRN3, PDZRN4, PHYHIP, PI3, PIK3C2G, PINLYP, PITX2, PKD2L1, PLA2G3, PLA2G5, PLAC8, PLB1, PLCB4, PLCL1, PLD5, PLD6, PLEKHG7, PLIN4, PLIN5, PLN, PLPPR1, PLPPR5, PLXNA4, PNLIPRP3, PON3, POPDC1, POPDC2, POU4F1, PPEF2, PRDX6, PRF1, PRKCB, PRKG1, PRL, PRND, PROZ, PRSS37, PRSS53, PRTG, PRUNE2, PSORS1C2, PTGDS, PVRIG, RAB23, RAB33A, RAB37, RAB3C, RAET1E, RASSF8, RBFOX3, RBPMS, RDH12, RELL2, REP15, RGS22, RGS5, RHOH, RIGI, RIPPLY2, RRAD, RRAGD, RRAS2, RSAD2, RTL1, RTP4, S100A8, SACK1A, SACK1D, SALL4, SAMD4A, SBSN, SCARA5, SCML1, SCN11A, SEMA3E, SERPINB12, SERPINE1, SFTPC, SGMS2, SH2D1A, SH2D6, SHANK1, SHC4, SHISA4, SHISAL1, SHROOM3, SIT1, SIX2, SLC13A4, SLC22A14, SLC22A3, SLC22A31, SLC22A8, SLC24A4, SLC28A1, SLC2A12, SLC38A4, SLC39A12, SLC39A2, SLC44A4, SLC5A2, SLC6A2, SLC6A7, SLC7A11, SLC7A8, SLC8A3, SLIT2, SLITRK3, SLITRK5, SLMAP, SNX31, SORBS1, SORCS1, SOX5, SPINK7, SPP1, SPTB, ST6GAL2, STAR, STK32A, STYK1, SULF1, SUSD2, SV2C, SYNC, SYNPO2, SYTL5, TACR1, TACR2, TBX21, TCHHL1, TENM1, TENM2, TENM3, TEX15, TF, TGFB2, TM4SF5, TM6SF2, TM7SF2, TMC4, TMEM132D, TMEM179, TMEM190, TMEM198, TMEM91, TMIE, TMPRSS4, TNC, TNFRSF12A, TNFSF13B, TNIP3, TNP2, TOGARAM2, TPO, TREML2, TREX1, TRIM14, TRMT9B, TRPC3, TSPAN18, TSPAN33, TUBA4A, UBA7, UBD, UGT2A1, UNC13C, UNC45B, UNC5C, UPB1, USP18, VGLL3, VSIG1, VSNL1, VTCN1, WDR17, WNT2, WNT4, WSCD2, WT1, XAF1, XIRP1, XKR5, ZBP1, ZBTB16, ZC2HC1C, ZC3H6, ZDBF2, ZFP37, ZFP42, ZKSCAN2, ZNF214, ZNF385B, ZNF683, ZPBP2, ZSCAN31
Column: Data_Sheet_2.xlsx-SA-VS-A-Unnamed_8

Genes (1274): AADACL3, ABCA13, ABCA9, ABCB4, ABCC8, ABCG1, ABCG2, ABCG4, ABHD1, ABHD11, ABL1, ACE2, ACKR1, ACKR5, ACOD1, ACOT11, ACOT8, ACOXL, ACSBG2, ACSL6, ACSM5, ACTC1, ADAMDEC1, ADAMTS19, ADAMTS2, ADAMTS20, ADAMTS5, ADAMTS8, ADAMTSL3, ADARB1, ADARB2, ADCY1, ADCY2, ADCYAP1R1, ADGRA1, ADGRD1, ADGRF1, ADGRF3, ADGRG2, ADGRL3, ADGRV1, ADM2, ADORA1, ADPRH, ADPRHL1, ADRA1D, ADRA2A, ADRA2C, ADRB1, AFF3, AGMAT, AGT, AGXT, AHSG, AIF1L, AKAP12, AKAP3, AKAP5, ALDH1A2, ALDH1L2, AMDHD1, AMER2, ANGPTL5, ANGPTL7, ANK1, ANKRD1, ANKRD24, ANKRD31, ANKRD33B, ANKRD35, ANKRD37, ANKRD39, ANKRD45, ANKRD6, ANKRD61, ANKUB1, ANO3, ANOS1, APOBEC1, APOH, APOL6, APOLD1, AQP4, ARHGAP20, ARHGAP36, ARHGEF28, ARL14EPL, ARMC12, ARX, ASAH2B, ASB10, ASB12, ASGR1, ASIC2, ASIC4, ASMT, ASPHD1, ASTN1, ASXL3, ATCAY, ATF3, ATF7IP2, ATL1, ATP12A, ATP13A5, ATP1B2, ATP2B3, ATP6V0D2, ATP6V0E2, ATP8A2, B3GALNT1, B3GNT4, B3GNT7, B4GALNT1, B4GALNT2, B4GALNT4, BAIAP2L2, BAMBI, BCAT1, BCHE, BCO1, BDH1, BEND5, BEND7, BEST2, BEX4, BEX5, BFSP1, BGLAP, BICD1, BICDL1, BLK, BMP3, BNC2, BNIP3, BPIFB6, BST2, C1QL4, C1QTNF6, C4BPA, C5, CA4, CACNA1D, CACNA1H, CACNA1I, CACNA2D1, CACNG4, CACNG5, CALML6, CAPN11, CAPN6, CASQ1, CATSPERZ, CAV3, CAVIN4, CBARP, CBLN4, CC2D2A, CCDC13, CCDC136, CCDC141, CCDC152, CCDC159, CCDC160, CCDC170, CCDC33, CCDC40, CCDC60, CCDC68, CCDC70, CCDC81, CCDC89, CCER2, CCKAR, CCL14, CCL19, CCL24, CCN6, CCR4, CCR9, CD101, CD164L2, CD177, CD38, CD3D, CD3G, CDA, CDC42BPA, CDH12, CDH19, CDH22, CDH26, CDH8, CDHR2, CDHR4, CDK15, CDKL5, CDO1, CDON, CDR2, CDSN, CELF3, CELF4, CENPH, CEP295NL, CEP85L, CES4A, CFAP161, CFAP44, CFAP47, CFAP52, CFAP61, CFAP99, CFTR, CHAC1, CHD3, CHDH, CHGB, CHI3L2, CHL1, CHRDL2, CHRM1, CHRM5, CHRNA9, CHRNB4, CILP, CILP2, CIMAP1A, CIMIP2B, CISD3, CITED1, CLCN1, CLCN2, CLCN4, CLDN17, CLDN19, CLDN23, CLDN5, CLEC4F, CLEC4G, CLEC5A, CLEC6A, CLEC7A, CLSTN2, CLXN, CMBL, CMC1, CNBD1, CNDP1, CNFN, CNIH2, CNKSR2, CNMD, CNNM1, CNR1, CNR2, CNTN1, CNTN2, CNTN3, CNTN4, CNTNAP2, CNTNAP5, COL11A1, COL14A1, COL1A1, COL1A2, COL21A1, COL25A1, COL28A1, COL3A1, COL4A3, COL4A4, COL6A6, COL9A2, COL9A3, COLEC10, COLGALT2, COMP, CORO2B, COXFA4L2, CPLX2, CPNE4, CPXM1, CPZ, CRACD, CRACR2A, CREB3L3, CREB5, CRISPLD1, CRISPLD2, CRLF1, CRNN, CRYBB1, CRYBB3, CSF3, CSF3R, CSMD2, CSMD3, CSN3, CST6, CTHRC1, CTNNA2, CTNNAL1, CTNND2, CTSK, CTSW, CTXN3, CXCL10, CXCL11, CXCL13, CXCL14, CXCL17, CXCL8, CXCL9, CXCR1, CXCR2, CXXC4, DBN1, DCC, DCHS1, DCLK1, DDR2, DENND2A, DGKI, DHH, DHRS7C, DIO3, DIRAS3, DISP2, DIXDC1, DKKL1, DLGAP1, DLK1, DLK2, DLX1, DLX5, DMBT1, DMGDH, DMP1, DMRT2, DMRTA1, DNAAF3, DNAH1, DNAH10, DNAI3, DOC2A, DOC2B, DOCK3, DOCK9, DPF1, DPP10, DPP6, DPT, DRC8, DRD5, DRP2, DST, DTX1, DUSP1, DUSP10, DUSP5, DYNC1I1, EBF1, EBF2, EBI3, ECHDC1, ECM2, ECT2L, EDA2R, EFCAB6, EFNB3, EGLN3, EGR1, EGR3, ELAPOR2, ELOVL2, ELOVL7, ELP6, EMB, ENPP1, ENPP6, ENTREP1, EPHA5, EPHA7, EPHB1, EPHB6, EPOR, EPSTI1, ERC2, ERICH3, ERO1A, ESM1, ESR1, ETFA, ETNPPL, EVC2, F2RL3, F9, FAIM, FAM124B, FAM131C, FAM162B, FAM163A, FAM180A, FAM180B, FAM184B, FAM221B, FAM3B, FAM81A, FAT3, FBLN7, FBN3, FBP1, FBXL16, FBXL7, FBXO32, FCAR, FCER1G, FCN1, FETUB, FGB, FGF12, FGF2, FGF21, FHL1, FIGN, FKBP5, FLNC, FMO1, FMO2, FMO3, FNDC1, FNDC5, FOSB, FOXO6, FOXP2, FRAS1, FREM2, FRRS1L, FSCN2, FST, FTH1, FUT1, FZD7, GAB3, GABRA5, GABRB1, GABRB2, GABRB3, GABRP, GADL1, GAL, GALNT13, GALNT15, GALNT5, GALNT8, GAPDHS, GAS2L2, GCA, GCNT4, GDF10, GDF6, GEM, GFPT2, GFRA3, GGH, GHRH, GHRHR, GJA10, GJA4, GJB6, GJC1, GJC2, GLI2, GLIPR1, GLP2R, GLRX, GLTPD2, GLUL, GNLY, GP1BA, GPAT2, GPC2, GPC6, GPM6A, GPNMB, GPR135, GPR162, GPR173, GPR20, GPR35, GPR39, GPR63, GPR82, GPRASP3, GPT, GPX2, GPX3, GRB7, GREB1L, GRIA1, GRIA4, GRID2, GRID2IP, GRIFIN, GRIK3, GRIK4, GRIN2C, GRIN3B, GRIP2, GRK4, GRM2, GSG1, GSR, GSTA3, GTF2A1L, GUCY1A2, HAND1, HAPLN3, HAPLN4, HCN1, HCN2, HCN4, HCRTR1, HECTD2, HECW1, HEPH, HHLA2, HIF3A, HKDC1, HMCN1, HMGCS2, HOXA10, HOXA2, HOXA3, HOXA5, HOXA9, HOXC13, HOXD1, HOXD10, HOXD11, HOXD8, HPCA, HPDL, HS6ST3, HSD11B2, HSD17B14, HSPB3, HSPB7, HSPB8, HTR2A, HTR2B, HTR5A, HTRA4, HYAL4, IDNK, IDO1, IFI44, IFI44L, IFI6, IFIH1, IFITM10, IFNLR1, IGDCC4, IGF1, IGSF11, IGSF9B, IKZF2, IL10, IL12RB2, IL18R1, IL18RAP, IL1A, IL1B, IL22RA1, IL36B, ILDR1, ILDR2, INHBA, INSC, INSIG1, INSRR, IQCN, ISG15, ISLR2, ITGA11, ITGA5, ITGB3, ITGB8, ITGBL1, JPH3, KANK2, KANK4, KCNA5, KCNB1, KCNB2, KCNC2, KCND2, KCNE4, KCNF1, KCNG1, KCNG4, KCNH2, KCNH4, KCNJ10, KCNJ11, KCNK2, KCNK3, KCNK9, KCNMB4, KCNN4, KCNQ2, KCNQ3, KCTD16, KEL, KHDRBS3, KIAA1549, KIAA1755, KIAA2012, KIF1A, KLF9, KLHDC7A, KLHL10, KLHL13, KLHL33, KLHL38, KLHL4, KLK1, KLK10, KLK13, KLK14, KLK9, KLRF2, KNG1, KPRP, KRT19, KRT3, KRT4, KRT7, KRT79, KRT8, KRT82, KRTDAP, KSR2, KYNU, LACTBL1, LAMC3, LARP6, LCN2, LDHD, LEF1, LEPR, LETM2, LGI1, LHCGR, LHFPL5, LHX2, LHX6, LIPK, LIPN, LMNTD2, LMX1A, LONRF2, LPO, LRAT, LRFN2, LRP12, LRP1B, LRP2, LRRC14B, LRRC15, LRRC23, LRRC3B, LRRC4B, LRRC4C, LRRC66, LRRC72, LRRD1, LRRIQ1, LRRK2, LRRN1, LRRN2, LRRTM3, LRTM3, LTBP1, LUZP2, LVRN, LY6D, LYPD5, MAB21L2, MADCAM1, MAGI2, MAGI3, MAMDC2, MAP6, MAP6D1, MAPK10, MAPK13, MASP1, MAST1, MAT1A, MATN4, MCEE, MCF2, MCF2L2, MCMDC2, MDGA1, MDH1B, MEFV, MEGF10, MEIOB, MEIS2, MEST, METTL23, MFGE8, MFSD2A, MGAT3, MGAT5B, MGLL, MGST3, MICAL2, MICAL3, MKRN2OS, MLPH, MLXIPL, MME, MMP12, MMP13, MMP25, MMP27, MMRN1, MN1, MPP2, MPPED2, MPZ, MS4A1, MSANTD1, MST1, MSTN, MT3, MTHFD1L, MTURN, MUC1, MUC15, MUC20, MUC21, MUC4, MUSK, MX1, MX2, MXD3, MYBPC3, MYH15, MYL2, MYL6B, MYO15A, MYOT, MYRFL, NACAD, NACC2, NALF2, NANOS3, NAV3, NBEA, NCAM1, NCAN, NCCRP1, NCMAP, NCR1, NDRG4, NEDD4, NEK10, NELL2, NEURL1B, NFASC, NFE2, NGB, NHERF1, NHLH1, NHSL2, NIPSNAP1, NKAIN2, NLGN1, NMUR1, NOS1, NOS1AP, NPAS3, NPAS4, NPNT, NPR1, NPTX1, NQO1, NR4A1, NR4A2, NRAP, NRCAM, NRK, NT5DC4, NTF4, NTNG1, NTRK2, NTRK3, NTS, NUDT13, NUPR1, NXPH4, OBSL1, OCA2, OGN, OIT3, OLR1, OPALIN, OPCML, OPRD1, OSBPL3, OSM, OTUB2, OTX1, OVCH1, OVOL2, P2RX2, PABPC4L, PADI1, PADI4, PALD1, PALM, PAPSS2, PARP10, PAX8, PBX4, PCDH10, PCDH20, PCK2, PCLO, PCOLCE2, PCSK1, PCSK1N, PDCD1LG2, PDE11A, PDE3A, PDE5A, PDE9A, PDGFRL, PDK4, PDZD4, PDZRN3, PDZRN4, PECR, PEG10, PEG3, PER1, PFKFB4, PFN4, PGAP6, PGK2, PHOX2A, PHYHIPL, PI3, PIH1D2, PIK3C2G, PITPNC1, PKHD1, PKHD1L1, PKLR, PLA2G3, PLAC8, PLCB4, PLCE1, PLCL1, PLCXD3, PLD6, PLEKHA2, PLEKHB1, PLEKHH1, PLEKHS1, PLLP, PLP1, PLPPR5, PM20D1, PNMA8B, PNMT, PNOC, PODXL2, PON3, POPDC2, POU4F1, PPEF2, PPIL6, PPM1H, PPM1J, PPP1R14D, PPP1R3A, PPP4R4, PRDM16, PRDM6, PRDX3, PRDX6, PRELID2, PRICKLE1, PRKAG3, PRKCB, PRKCE, PRND, PROC, PRODH, PROM1, PROX1, PROX2, PROZ, PRSS23, PRSS37, PRSS53, PRTFDC1, PRTG, PSD3, PSMB11, PTCHD1, PTGDS, PTGER3, PTGES, PTPRH, PTPRT, RAB37, RAB38, RAB3C, RAD21L1, RAD51B, RAMP3, RASD1, RASGRF2, RASL10B, RASL12, RBFOX3, RBM24, RBM46, RDH12, REC8, RELL2, REM2, REP15, RETSAT, RGS13, RGS16, RGS5, RGS6, RHOB, RHOJ, RIGI, RIIAD1, RIMBP2, RIMS1, RNF122, RP1L1, RPTN, RRH, RSAD2, RSPH1, RSPH14, RSPO3, RTKN2, RTL1, RTL5, RTN4RL1, RUFY4, RXFP3, RYR2, S100A5, S1PR1, SACK1A, SAMD14, SAPCD2, SATB2, SAXO1, SBSN, SCAND3, SCARA5, SCEL, SCG2, SCG3, SCIMP, SCIN, SCML2, SCN11A, SCN2B, SCN4B, SCN5A, SCN7A, SCNN1G, SDCBP2, SDS, SEC14L5, SEMA3E, SEMA6C, SEMA6D, SERPINB10, SERPINI1, SESTD1, SEZ6L2, SFTA2, SFTPC, SGCZ, SGTB, SHANK1, SHC3, SHISA2, SHROOM1, SIRT6, SIX1, SIX2, SLAIN1, SLC10A1, SLC11A1, SLC12A8, SLC13A4, SLC15A1, SLC16A10, SLC16A14, SLC18A3, SLC1A1, SLC1A3, SLC22A15, SLC22A3, SLC22A8, SLC26A3, SLC26A7, SLC26A9, SLC27A2, SLC28A1, SLC2A13, SLC30A10, SLC35G2, SLC38A3, SLC38A4, SLC38A8, SLC39A12, SLC39A2, SLC39A4, SLC4A4, SLC4A5, SLC51B, SLC5A2, SLC5A7, SLC5A8, SLC6A14, SLC6A17, SLC6A2, SLC7A10, SLC7A11, SLC7A14, SLC7A4, SLC7A8, SLC9A5, SLC9B2, SLC9C2, SLCO5A1, SLIT2, SLITRK3, SLITRK5, SLITRK6, SLPI, SLURP1, SMAD9, SMPD3, SMURF2, SNED1, SNX31, SORCS1, SORCS2, SOX17, SPAG4, SPATA25, SPIN4, SPP2, SPTB, SPTSSB, SRCIN1, SRL, ST6GAL2, ST6GALNAC5, STAB2, STAG3, STARD10, STARD9, STC2, STK32A, STK32B, STON1, STRC, STXBP6, SUCNR1, SULT1B1, SUSD4, SV2C, SVEP1, SYCP2L, SYNC, SYNE1, SYNE3, SYNGR3, SYT1, SYT13, SYT2, SYTL5, TAAR1, TAC1, TACC1, TACR1, TACR2, TACR3, TAFA1, TAFA4, TAT, TBC1D7, TBX10, TBX15, TBX18, TBX3, TBXAS1, TCAIM, TCAP, TCF7L1, TCHH, TCHHL1, TCN1, TCP11X2, TDRD6, TECTB, TENM1, TENM3, TERB1, TEX12, TEX38, TFAP2C, TFPI, TGFB3, TGFBR3, TGM2, TGM7, THBS3, THBS4, THRSP, TIAM2, TIMP3, TLR10, TM4SF4, TM4SF5, TM6SF2, TMC5, TMCC2, TMCC3, TMEFF2, TMEM139, TMEM178A, TMEM178B, TMEM179, TMEM190, TMEM200A, TMEM212, TMEM229B, TMEM253, TMEM35B, TMEM44, TMEM72, TMEM91, TMIE, TMIGD2, TMPRSS2, TMTC1, TMTC2, TNNI3, TNP2, TNXB, TOGARAM2, TOX3, TPH2, TPPP3, TRAF5, TREM1, TREM2, TREML2, TREX1, TRHDE, TRIM36, TRIM40, TRIM46, TRIM63, TRMT2B, TRMT9B, TRPA1, TRPC1, TRPC4, TRPC5, TRPC6, TRPV3, TRPV6, TSC22D3, TSHZ2, TSHZ3, TSPAN1, TSPAN12, TSPEAR, TSPOAP1, TTC12, TTLL11, TTN, UBA7, UCK2, UGT8, UNC5C, UNC5D, UNC93A, UPK1B, UPP1, USH1C, USH1G, USP18, USP44, VAMP5, VANGL2, VASH1, VASH2, VAT1L, VEPH1, VGF, VGLL1, VILL, VIP, VIPR1, VSIG2, VSTM5, VTCN1, VWA2, WASF1, WDR17, WFDC3, WFIKKN2, WIPF3, WNT11, WNT2, WNT4, WNT9A, WT1, XAF1, XCR1, XKR5, XKRX, YPEL1, ZAR1, ZBP1, ZBTB16, ZBTB20, ZBTB25, ZC2HC1C, ZDBF2, ZDHHC22, ZFHX4, ZFP1, ZFP37, ZFP42, ZFR2, ZHX3, ZKSCAN2, ZMYM4, ZNF214, ZNF385C, ZNF467, ZNF469, ZNF496, ZNF516, ZNF641, ZNF761, ZSCAN12, ZSCAN23, ZSCAN31
Column: Data_Sheet_2.xlsx-SA-VS-CON-Unnamed_8

Paper: PMC7287295 (part 1 of 2)
